Paper: PMC5865967
Source: Rummagene, which extracts columns of genes from supplementary tables. Genes are given as human symbols even where the study used another organism, and not in the table's order.

Column: mmr-17-04-5049.nxml--Gene
Caption: method (∆∆Cq) with GAPDH used as the internal control. The primers are listed in **Table I**  Primers for reverse transcription-quantitative polymerase chain reactionCYP7A1CYP27A1P-gpMRP2MRP3MRP4GAPDH
Genes (5): ABCC3 CYP7A1 ABCC4 CYP27A1 GAPDH
